Paper: PMC5831110
Gene lists read by software from the paper's tables and supplementary files (Rummagene). Names were converted to human gene symbols, whatever the organism studied; row order is not kept.

Column: pone.0193098.s005.xlsx-S9_Table-Search_Term
Caption: clinically-grade drugs are already available. At least 50 genes had one reported drug-target interaction (**S5 Table**)  Prioritized drug-gene targets.List of drug-gene interactions for the first 500 MS4A1-associated gene probes, with corresponding pubmed IDs..(XLSX)  Click here for additional data file
Genes (50): WEE1 ACTR3 BLK GPR18 FNTA MAPK1 CNR2 RRM1 MDH1 HDAC1 SYK GMDS ESR2 DHFR LYN ROCK1 ARPC5 PAPOLA PPP1CA BTK RAB8B MAP3K7 PSME3 SDHC FDFT1 RPL19 XRCC4 PSMD6 BIRC3 PARP1 DCK HTR3A NPM1 ITPR1 CDK1 ALOX5AP ARPC4 ARPC3 QPCT GATM CD19 PLCG2 ACTR2 ARPC2 PRKAB1 PRKD3 CREB1 METAP2 UGCG PDK3

Column: pone.0193098.s004.xlsx-S4_Table_subgroup-gene
Caption: other pathways included DNA repair and cell cycle, cytoskeleton regulation, metabolism and histone modification (**S4 Table**)  CD20 guilt-by-association subgroup analysis.The first 500 MS4A1-associated gene probes with corresponding gene name were grouped according to biological pathway.(XLSX)  Click here for additional data file
Genes (382): RBM12 USP12 PEX11B MATR3 UBE2N E2F5 OSBPL10 SNAPC3 MEF2C STK17A EHD3 EXOC5 API5 MTF2 UBE2D2 USP34 NXT2 RIOK3 FADS3 TBC1D22A PRDM2 RGS13 SNX2 FAM20B CCT2 SS18 ECD SS18L2 TMEM243 TCEA1 HS2ST1 GABPA CDK2AP2 ST13 RACK1 RBMX PRKRA SNAPC1 HHEX ELL3 UBE2J1 VPREB3 LANCL1 TPD52 IGBP1 RPL21 LY75 TAF7 PABPC1 PPP1R7 PSMD6 IDE HMGB1 RHOH RAD21 SYK SEPTIN6 TMEM123 SWAP70 RPL35A CD22 SLC7A6 BANK1 BASP1 GGA2 CD72 PTBP3 DGUOK MIOS SNAP23 TBCC BCL11A SEL1L3 RPL3 RFC3 RANBP2 USP6NL NSA2 PPP4R3A MAP3K1 LYL1 HOXA1 FDFT1 CYRIB SCAF11 AGGF1 EIF3F KIF18A IRAG2 CUL4B TIMM23 RPL10A SYPL1 SETD2 TFEB BTG2 RHOQ CDK1 NUBP1 MED6 SRSF1 INPP5D EIF2S3 PAX5 UPK3BL1 RPA1 PHTF2 BTK NLK POT1 WEE1 RPS19 POLD4 ARHGEF7 BTF3 ARPC4 ARPC5 STAP1 ZNF273 RABGAP1L OGG1 ALOX5AP G3BP1 ITSN2 CPNE3 POLR2J RABEP1 FNTA VNN2 RAB30 ARID4B LAPTM5 CCDC6 PLCG2 ZBTB5 UBE2A SINHCAF REL RAB14 CD180 RRAS2 MSH3 IGF2BP3 FKBP15 RPAP3 DLD MDH1 FNBP1 PTPN18 DHX9 MFN1 RFTN1 SRSF10 POLR2J2 RIPOR2 ATP2B1 SC5D RPS5 DMXL1 RAC2 IDI1 EIF3E GDI2 LMO2 LAMTOR5 SNX5 ZFR PLEKHF2 PRKAB1 MSH6 LAT2 PTPRC PEA15 GNB5 KRR1 MBNL1 NAP1L1 NAA38 CLINT1 GIT2 SASH3 COPA NUSAP1 HSPD1 GATM TTPAL MAP4K2 CELF1 SNX11 C11orf58 BCL7A MOB1A PRKD3 SH3BGRL PAPOLA MSH2 BCL6 RASSF2 RPL6 MAGOH EIF4B YAF2 PRPSAP2 MRPS27 CAPRIN1 ST6GAL1 DNAJC10 CYFIP2 RAB5A ETS1 LPXN IKZF1 ESR2 ALG13 CD83 CREB1 SEC23IP HLA-DMB CDK13 DMAC2L SELENOT EPS15 UGCG RBBP4 SUMO2 SORL1 CNOT8 NUP88 HTR3A POLR2J3 MCTS1 ACTR2 SETX CNR2 SYNGR2 MAPK1 TMEM131 CEP57 CD19 SGPP1 MBD4 FLI1 NMD3 DCK WAC TXLNG HDAC1 DHFR RAB4A PPP1CA PSIP1 RPL11 RAB21 SDHC SET ZNF195 PPP2CA RBM34 NCOA3 DAAM1 CTPS2 HSPH1 PSME3 CD79A RPL15 PTPRCAP TERF2 PRPS1 RAB8B TMEM131L COMMD10 PDK3 RPL5 STX7 SHCBP1 HMGN1 ARMC1 PKIG ZBTB1 ARPC3 CD53 CUL3 UVRAG RGS10 LYRM4 CORO1A EEF1B2 FXR1 ANAPC5 GATD3 QPCT XRCC4 ZNF207 NPAT SRSF3 IKZF3 LNPEP RPL19 MARCKSL1 DIMT1 ABRAXAS2 GRHPR PARP1 RB1 CD52 GSPT2 CD79B LYPLA1 HSPA4 ELOVL5 CXCR5 UBE2G1 NUDT21 CCNE2 CD40 GLRX3 GTF2I RPS6 ATG12 BCAS4 ACTR3 ARPC2 MED28 METAP2 TIMM23B BLK EZR MRS2 MRPL39 CDV3 PRIM2 LYN LYRM1 LCP1 CD37 TOX CDC5L MAP3K7 MALT1 PLEK RAB3GAP2 GPR18 BCL2A1 POU2AF1 CCNG2 ZNF675 RASGRP3 PAWR AFTPH BIRC3 BRIP1 GMDS IRF8 CLIC4 BLNK GCNT2 RPL29 ZBTB14 RPS7 SPIB ROCK1 ABI1 RPS8 RTRAF HLA-DOB EIF2B1 MDFIC AIM2 DIAPH1 RRM1 YWHAZ NET1 ITPR1 BUB3 DOCK2 SKAP2 CAPN7 NPM1 RNGTT EAF2 EIF3H MAPK1IP1L

Column: pone.0193098.s002.xlsx-S2_Table-Gene_Symbol
Caption: genes that were significantly associated with MS4A1 (FDR 1%, CI 99%) (Fig 2A and **S2 Table**)  CD20 guilt_by_association.Shown are the first 500 MS4A1-associated gene probes with corresponding gene symbol, gene title and chromosomal location by Pearson’s correlation with confidence interfals (CI).(XLSX)  Click here for additional data file
Genes (364): SNX5 MALT1 EIF3E CDK13 MDFIC MCTS1 MSH2 DLD LANCL1 SNX11 GPR18 TBCC UBE2A XRCC4 RPL19 ACTR3 TMEM123 RPS6 RPS7 TOX CXCR5 EPS15 BCL11A SELENOT GDI2 COMMD10 UVRAG HS2ST1 UBE2J1 HTR3A CDV3 ITPR1 SETD2 SUMO2 TBC1D22A MARCKSL1 MSH6 AGGF1 SS18L2 MAP4K2 NUSAP1 GABPA GTF2I PEA15 SH3BGRL ELL3 CD180 IKZF3 CTPS2 IDI1 CD40 FNTA POLR2J GRHPR RASSF2 POT1 RTRAF SRSF1 CNOT8 CD79A WEE1 CCDC6 ESR2 GGA2 HMGB1 ZNF273 ACTR2 CD79B DIMT1 RAB21 PAWR CUL4B STAP1 SET TERF2 LAT2 RAD21 ZBTB14 AFTPH BCL6 KRR1 BCL2A1 UBE2N EIF2B1 API5 CD52 HLA-DOB ELOVL5 RAB14 GSPT2 RB1 TAF7 FLI1 IRF8 ARPC2 RNGTT MTF2 MEF2C PPP1CA BIRC3 PSIP1 FKBP15 YAF2 RGS10 RPL15 NXT2 SC5D ATP2B1 G3BP1 BLNK ZNF675 HSPD1 IRAG2 PRKRA HSPH1 USP12 SORL1 PLCG2 PTPN18 CD19 NPAT WAC TTPAL GATD3 CLIC4 LAMTOR5 STK17A PDK3 DNAJC10 POU2AF1 NMD3 CCT2 ITSN2 RPL29 ROCK1 PSME3 CD53 SNAP23 LYRM4 DOCK2 BCAS4 EXOC5 CYRIB HSPA4 BCL7A PRDM2 SNAPC1 GLRX3 ZBTB1 IDE SWAP70 RPS19 SEPTIN6 LYL1 CD83 PLEKHF2 ATG12 PLEK MIOS MAGOH EAF2 LNPEP SDHC ETS1 FADS3 QPCT TMEM131 MRS2 RPA1 SEC23IP MRPS27 DMXL1 SGPP1 TCEA1 RIOK3 SINHCAF SKAP2 CEP57 RAB5A PRKD3 SNAPC3 NLK ABRAXAS2 RIPOR2 PPP1R7 MAP3K1 ZNF195 IKZF1 ABCB7 DCK RGS13 INPP5D LPXN TMEM230 EIF3H TPD52 SHCBP1 GNB5 CLINT1 ARMC1 RABGAP1L BRIP1 HLA-DMB RAC2 PKIG FDFT1 SCAF11 TXLNG COPA DHFR ARPC5 ARHGEF7 ZFR RPL6 PAPOLA SYPL1 CDK1 CREB1 PAX5 MED28 FXR1 HMGN1 STX7 BLK MBNL1 SRSF3 MOB1A MAPK1IP1L ARPC3 LYPLA1 CELF1 ANAPC5 LY75 RPS5 FAM20B SETX PRKAB1 ST6GAL1 GIT2 BTF3 MSH3 BTG2 RPAP3 UGCG EIF3F CD37 UBE2G1 PTPRC MDH1 MAP3K7 EZR CYFIP2 SPIB GCNT2 ALG13 MRPL39 NSA2 RBBP4 CDC5L LCP1 LMO2 NCOA3 NAP1L1 RRAS2 SYNGR2 SS18 MED6 CPNE3 GATM RASGRP3 CAPN7 MFN1 CAPRIN1 RBM12 NUDT21 CD22 RABEP1 USP6NL CNR2 MBD4 PTBP3 DAAM1 AIM2 LYN ZNF207 ARPC4 BUB3 SASH3 PPP2CA YWHAZ SNX2 BASP1 HDAC1 METAP2 PTPRCAP CUL3 DHX9 EHD3 HHEX SLC7A6 PSMD6 RAB30 IGF2BP3 DGUOK RFTN1 HOXA1 LAPTM5 NUBP1 PRPS1 E2F5 CD72 SEL1L3 REL SYK TFEB NET1 RFC3 ECD NAA38 TMEM131L DIAPH1 VNN2 CORO1A TMEM243 KIF18A MAPK1 PPP4R3A IGBP1 VPREB3 RHOQ GMDS ZBTB5 OGG1 NPM1 PARP1 EIF4B USP34 CCNG2 RRM1 LYRM1 RAB8B POLD4 RPL35A C11orf58 CCNE2 DMAC2L EIF2S3 ALOX5AP NUP88 ST13 UBE2D2 PRPSAP2 RHOH FNBP1 PHTF2 RPL10A CDK2AP2 BTK PABPC1 BANK1 ABI1 RPL11 RANBP2 OSBPL10
